Paper: PMC7541486
Gene lists read by software from the paper's tables and supplementary files (Rummagene). Names were converted to human gene symbols, whatever the organism studied; row order is not kept.

Column: 41467_2020_18752_MOESM4_ESM.xlsx-S5-Source_Data_Table_5_Neurosurgical_and_post-mortem_DE_genes_taken_from_Ref_7
Genes (294): ABR, ACAA1, ACADVL, ACD, ACO2, ACTB, ACTG1, ADAMTS10, ADAMTS16, AGAP3, AKAP8L, ANKRD11, ANKRD54, AP1G2, APEX1, ARC, ARRDC3, ASL, ATF6B, ATP13A1, B4GALNT3, BAIAP2, BCKDK, BCR, BRD4, BRSK2, BZW2, CALN1, CAMKK1, CAMKV, CAMSAP1, CAPZB, CCBE1, CCNH, CCNL1, CCNL2, CDC123, CDC34, CDC37, CDK10, CDK5RAP3, CENPT, CEP72, CERS5, CES4A, CFAP20, CHST11, CIART, COG1, CPNE7, CRMP1, CRY1, CRY2, CTIF, CTNNA1, CTSH, DAGLB, DBN1, DDHD2, DDX41, DENND6B, DLGAP3, DLGAP4, DNAJC11, DOC2A, DPH1, DPP7, DUS1L, DUSP1, DVL3, E4F1, ECE1, ECT2L, EFCAB6, EFHD2, EGR1, EIF2AK3, EIF4A3, ELFN2, ERCC3, EVC, FADS3, FAM163B, FAT2, FBXO44, FHL1, FLYWCH1, FOS, FOSB, FSCN1, FSTL3, GADD45B, GADD45G, GALNT16, GDAP1L1, GFPT2, GFUS, GIT1, GOLGA1, GPC6, GRIK3, GRIK4, H2BC5, H3-3B, HACD4, HGS, HGSNAT, HIRA, HM13, HMOX2, HS3ST2, HSPA1A, HSPA1B, HSPA1L, ID2, IFITM10, IGFL4, IL34, INSL6, IQSEC2, IRS2, IST1, JUN, JUNB, KAT2A, KCND3, KCNQ1, KDM4B, KIAA0930, KLHDC4, KLHL29, LRCH4, LRIG1, LUC7L2, M6PR, MAMLD1, MAMSTR, MAP3K12, MAP3K14, MAPK14, MAPRE3, MAU2, MED15, MED27, MEGF11, MEIS3, MIB2, MLST8, MLXIP, MMP17, MMP24, MTHFD1L, MTMR4, MVB12B, MYRFL, NAPA, NCOR2, NDUFV1, NEURL1, NFE2L3, NFX1, NIM1K, NKAIN3, NOL4L, NOP2, NOS1AP, NOXA1, NPAS4, NPHP4, NPIPB3, NPIPB5, NPRL2, NPTXR, NT5DC3, OXA1L, P4HTM, PACS2, PCDH1, PCNT, PDE2A, PER1, PER3, PGAP3, PGBD5, PHLDB1, PITPNM2, PKD2L2, PLK2, PLXNA2, POLQ, POMT1, PPARGC1B, PPP1R13B, PPP1R15A, PPP1R37, PREB, PRKCZ, PSMC2, PSRC1, PTCH2, PYGB, QTRT1, RAB11FIP4, RAB26, RAB40C, RAD54L2, RALGDS, RAP1GAP, RAPGEFL1, RASAL1, RASD1, RASGEF1C, RASL10A, RBPMS, REC114, RELL2, RGS11, RHBDD3, RHBDL1, RHOT2, RIGI, RIPK1, RIPOR2, RIPOR3, RNF216, ROGDI, RPS6KA5, RPTOR, RSPH4A, RUBCN, SARM1, SDF4, SDR39U1, SGSM2, SH2B3, SH3GL1, SHFL, SHISA7, SLC29A1, SLC2A3, SLC3A1, SLC6A6, SLC75A1, SLC7A5, SLC9A1, SMG6, SMPD3, SPSB3, SSBP3, SSBP4, STK32C, STK40, STX1A, SULT1A1, SYT12, TAMALIN, TEX14, TMEM120B, TMEM123, TMEM145, TMEM175, TMEM184B, TMEM231, TMEM259, TMEM43, TMEM63C, TRABD, TRMT1, TSEN54, TSNARE1, TSPYL2, TUB, TUBA4A, UBC, UCKL1, ULK3, UNC45A, UNC5A, UNC5B, USP2, USP3, VCP, VSIG2, VSTM2B, WDFY2, WIPF3, XYLT1, ZFAND2B, ZFTRAF1, ZMIZ1, ZNF14, ZNF75A, ZNF76, ZNG1F

Column: 41467_2020_18752_MOESM4_ESM.xlsx-S5-Unnamed_8
Genes (333): AK3, AKAP11, ANAPC13, ANAPC16, APIP, ARF3, ARL6IP1, ARL6IP5, ARL8B, ARLN, ARPP19, ATP5F1E, ATP5MC3, ATP5ME, ATP5MF, ATP5MG, ATP5MJ, ATP5MK, ATP5PD, ATP5PF, ATP5PO, ATP6V1G1, ATP6V1G2, ATXN7L3B, B3GALT2, BEND6, BEX1, BEX2, BEX3, BEX4, BEX5, BPNT2, BRI3BP, BRK1, C12orf76, C18orf32, C5orf63, CALM2, CAMK2N1, CAMLG, CAP2, CBX5, CCNI, CDK5R1, CEP15, CHCHD7, CISD2, CMAS, COA3, COPS9, COX14, COX16, COX17, COX5B, COX6A1, COX6B1, COX6C, COX7A1, COX7A2, COX7C, COX8A, COXFA4, CREG2, CSTF3, CXXC4, CYCS, DEMA1, DIRAS2, DMAC1, DYNLL1, DYNLRB1, DYNLT3, EEF1A1, EID1, ELAVL4, ELOC, ENPP4, ENSA, ENY2, EPDR1, ETV1, ETV5, FAM217B, FAM3C, FIS1, FKBP2, FKBP3, FTH1, FTL, GABARAPL2, GABRA4, GABRG2, GAP43, GET1, GMFB, GNG3, GPR22, GPX4, GTF3A, GUCY1B1, GUK1, H2AZ2, HDDC2, HIGD1A, HINT1, HIVEP1, HIVEP2, HNRNPA3, HNRNPU, HOPX, HSBP1, IFTAP, INPP5F, IPCEF1, IPO8, KCNA2, KPNA5, KRT10, KRT222, LAMTOR5, LASP1NB, LDHB, LIG4, LRRN3, LSM3, LTAP1, MAL2, MAP1LC3B, MICOS10, MKKS, MOCS2, MORF4L1, MRPL33, MRPL51, MRPS18C, MRPS31, MT-CO1, MT-CO2, MT-CO3, MT-CYB, MT-ND1, MT-ND2, MT-ND4, MT3, MZT1, NACA, NAP1L2, NAP1L3, NAP1L5, NAPB, NDUFA1, NDUFA12, NDUFA5, NDUFA6, NDUFB1, NDUFB2, NDUFB3, NDUFC1, NDUFS5, NEDD8, NEFL, NENF, NEUROD6, NGRN, NIPSNAP3A, NR4A2, NRSN1, NUCKS1, OAZ1, OLFM1, OMG, OST4, PCNP, PCSK1, PDCD5, PEG3, PET100, PGAP4, PGM2L1, PGRMC1, PGRMC2, PIK3CA, PIP4P2, PNMA2, PNMA8A, POLR2I, POLR2K, POMP, PRKAR1A, PRNP, RAD21, RBIS, RBX1, RGS4, RNF11, RNF7, RPH3A, RPL11, RPL12, RPL13, RPL13A, RPL14, RPL15, RPL17, RPL18, RPL18A, RPL19, RPL21, RPL23, RPL23A, RPL24, RPL26, RPL27, RPL27A, RPL3, RPL30, RPL31, RPL32, RPL34, RPL35, RPL35A, RPL36, RPL36AL, RPL37, RPL37A, RPL38, RPL39, RPL41, RPL5, RPL6, RPL7, RPL8, RPL9, RPLP1, RPS10, RPS11, RPS12, RPS13, RPS14, RPS15, RPS15A, RPS16, RPS17, RPS18, RPS19, RPS19BP1, RPS20, RPS21, RPS23, RPS24, RPS27, RPS27A, RPS27L, RPS28, RPS29, RPS3, RPS3A, RPS4X, RPS6, RPS7, RPS8, RPSA, SAP18, SCN2B, SCOC, SEC62, SELENOH, SELENOW, SEPTIN7, SERF2, SERINC3, SERPINI1, SIRAL2, SLIRP, SMDT1, SMIM17, SMIM26, SNRNP27, SNRPD2, SNX3, SPCS3, SPRED1, SPRED2, SRP14, SRP9, ST8SIA3, STMN2, SUB1, SUMO1, SUMO2, SYCE1, SYT13, SYT4, TAF1D, TCEAL1, TCEAL2, TCEAL4, TCEAL8, TMA7, TMED2, TMEM106B, TMEM14A, TMEM160, TMEM167A, TMSB10, TMSB4X, TOMM20, TOMM5, TOMM6, TOMM7, TPT1, TSPYL1, TUBA1B, TXN, TXNDC15, TXNL4A, UBA52, UBE2V2, UBL5, UGP2, UQCR10, UQCR11, UQCRB, UQCRH, UQCRQ, VWC2, VXN, WWP1, ZBED11, ZBED8L, ZCRB1, ZDHHC11, ZNF540

Column: 41467_2020_18752_MOESM4_ESM.xlsx-S6-Source_Data_Table_6_Differentially_expressed_genes_between_all_TLE_and_non-TLE_cortical_samples
Genes (1719): AAMDC, AASDHPPT, ABCA10, ABCA3, ABCB5, ABCB9, ABHD11, ABHD18, ABHD3, ABHD8, ABI1, ABITRAM, ABRACL, ABTB3, ACACA, ACAT1, ACER2, ACSL3, ACTL6B, ACVR2B, ADAM12, ADAM18, ADAM22, ADAM23, ADAMTS19, ADAMTS20, ADAMTSL3, ADAP1, ADCY1, ADCYAP1R1, ADGRB1, ADGRF5, ADGRG1, ADGRG2, ADIRF, AFF2, AGAP2, AGBL5, AGO4, AGPAT1, AGPAT5, AIMP2, AK5, AKAP1, AKAP11, AKAP9, AKIP1, AKR1E2, ALAD, ALCAM, ALDH1A2, ALDH5A1, ALDH7A1, ALG10, ALG10B, ALG3, ALKBH4, AMER2, AMIGO1, ANAPC16, ANAPC4, ANGPT1, ANGPT2, ANGPTL1, ANKAR, ANKHD1-EIF4EBP3, ANKRD12, ANKRD29, ANKRD9, ANKS1B, ANKS3, ANO3, ANO5, ANOS1, ANXA10, AP1S2, AP4M1, APC, APLP2, AQP9, ARAF, ARAP2, ARF1, ARFGAP1, ARGLU1, ARHGAP18, ARHGAP42, ARHGAP5, ARHGEF2, ARHGEF3, ARID5B, ARK2N, ARL1, ARL15, ARL16, ARL17B, ARL3, ARL4C, ARL8B, ARL9, ARSG, ASAP3, ASCC1, ASIC2, ASIP, ASPSCR1, ASRGL1, ASXL3, ATF2, ATG16L2, ATG2B, ATG7, ATMIN, ATOSA, ATP10B, ATP11C, ATP13A3, ATP1A3, ATP1B2, ATP2A2, ATP2B1, ATP2B3, ATP2B4, ATP5F1A, ATP6V1B2, ATP6V1C2, ATP6V1E2, ATP6V1G1, ATP8A1, ATRX, ATXN7L3, ATXN7L3B, B3GALT1, B3GALT2, B3GAT1, B3GAT2, B3GLCT, B3GNT9, B4GALNT3, BAG5, BAIAP2L2, BCAP29, BCAT2, BCL2L1, BCLAF1, BCO1, BIRC2, BLTP1, BLVRB, BMP2, BMPER, BNC2, BNIP3L, BPNT2, BRI3BP, BRINP3, BTBD8, BTN3A3, C11orf68, C14orf132, C15orf61, C19orf25, C2CD5, C5orf24, C6, C6orf62, CA1, CA10, CA3, CA4, CACNA1I, CACNA2D1, CACNB2, CACNG2, CACNG3, CACNG4, CADM1, CADM2, CADM3, CADM4, CALB2, CALD1, CALM3, CALN1, CAMK1D, CAMK1G, CAMK2D, CAMK2G, CAMK2N1, CAMK2N2, CAMK4, CAPS2, CARHSP1, CATSPER2, CBLN4, CBR1, CBR3, CBX5, CBX7, CBY3, CC2D1A, CCAR2, CCBE1, CCDC12, CCDC122, CCDC24, CCDC50, CCDC60, CCDC85A, CCN5, CCNT2, CCSAP, CCSER1, CD2AP, CD81, CDC25B, CDC50A, CDH13, CDH18, CDH20, CDH3, CDH4, CDH8, CDH9, CDK15, CDK16, CDK18, CDK5R1, CDK5R2, CDK5RAP3, CDKL1, CDKN1B, CDKN2D, CDR2, CDS1, CDS2, CEACAM1, CEACAM8, CELF4, CELF5, CELSR2, CENPB, CENPO, CEP170B, CEP20, CEP68, CERK, CES4A, CFAP61, CFAP96, CFTR, CHAC2, CHD3, CHD9, CHDH, CHN2, CHRM1, CHRM2, CHRM5, CHRNA2, CHRNA4, CHRNB2, CHRNB3, CHST12, CHTOP, CHURC1-FNTB, CIAO1, CIAO3, CITED2, CLASRP, CLCN3, CLCN4, CLDN12, CLIP2, CLIP3, CLIP4, CLSTN1, CLSTN2, CLTC, CLTCL1, CLVS2, CMTM8, CNIH1, CNOT1, CNOT2, CNR1, CNTN3, CNTN4, CNTN5, CNTNAP1, CNTNAP3B, CNTNAP4, COL12A1, COL23A1, COL24A1, COL4A3, COLQ, COMMD1, COMMD2, COMMD8, COPS2, COX20, CPEB2, CPLX2, CPNE4, CPNE5, CPNE8, CPQ, CREBRF, CRIM1, CRLF1, CRLF3, CRTAC1, CSAD, CSDE1, CSMD2, CSMD3, CSTPP1, CTBP1, CTSB, CUL4B, CUTC, CUX1, CYB561D1, CYB5R1, CYFIP2, CYGB, CYLD, CYP2R1, CYSTM1, DACH2, DAPK3, DCDC2B, DCLK1, DCLRE1C, DCN, DCTN5, DDAH1, DDB2, DDX17, DDX3X, DDX50, DENND2A, DENND2B, DENND6B, DEPDC5, DGKD, DGKG, DHX33, DHX34, DHX8, DHX9, DIAPH2, DICER1, DIRAS1, DIRAS2, DLG1, DLG2, DLG3, DLG4, DLGAP1, DLGAP2, DLX6, DMD, DMTF1, DMTN, DMXL2, DNAAF4, DNAAF9, DNAH11, DNAH17, DNAH9, DNAJA1, DNAJC17, DNAJC5, DNAJC6, DNAJC7, DNASE1, DNER, DOCK2, DOP1B, DPF2, DPF3, DPH1, DPH5, DPP10, DPY19L1, DPYD, DR1, DRC2, DRC4, DRC9, DRD1, DTNA, DUOX1, DUSP1, DUSP10, DUSP3, DUSP4, DUSP6, DUSP7, DUSP8, DYNC2I1, DYNLL2, DYNLT1, DYNLT3, DYRK1A, DYRK2, E2F5, E4F1, EAPP, ECHDC2, EDA, EDEM1, EDIL3, EED, EEF1A2, EEF2, EEFSEC, EFCAB11, EFEMP1, EFHD2, EFNA3, EFNB2, EFR3A, EGFR, EID2, EIF2A, EIF2B3, EIF2B4, EIF2S2, EIF4G2, ELAPOR2, ELAVL1, ELAVL2, ELAVL4, ELMOD3, ELN, ELP1, ELP6, EMC1, EMID1, EML6, ENDOV, ENG, ENHO, ENO2, ENOSF1, ENOX1, ENPP4, ENTPD4, ENTREP2, EPC1, EPDR1, EPHA6, EPHB1, EPHB6, EPN2, EPS15, EPS15L1, EPS8, ERBB4, ERC2, ERG, ESRRG, ETNK1, ETV1, ETV4, ETV5, EVC, EXOC8, EXOSC1, EXOSC5, EXOSC6, EXT1, EXTL2, EYA4, FADS3, FAHD1, FAIM2, FAM117A, FAM161B, FAM168B, FAM169A, FAM171A2, FAM171B, FAM184B, FAM204A, FAM217B, FAM222B, FAM227A, FAM227B, FAM229B, FAM43B, FAM90A26, FAM91A1, FAT1, FBF1, FBLL1, FBXL22, FBXL3, FBXL7, FBXO16, FBXO30, FBXO41, FBXO47, FBXO8, FBXW7, FCF1, FCHSD2, FEM1B, FERRY3, FGD5, FGF1, FGF14, FHAD1, FHOD3, FILIP1L, FLNB, FLRT2, FLYWCH2, FMN1, FMNL2, FMR1, FN1, FNBP4, FNDC3A, FNDC4, FOXJ3, FOXO1, FRAS1, FREM1, FRMD4A, FRMD4B, FRMD5, FSTL4, FSTL5, FUBP1, FUCA2, FURIN, FXR1, FXR2, FYRD1, FYTTD1, G3BP2, GAB2, GABBR1, GABRA1, GABRA2, GABRA4, GABRA6, GABRB2, GABRG1, GABRG3, GABRR1, GAD1, GAD2, GALM, GALNT10, GALNT8, GALT, GARNL3, GCAT, GDAP1, GDF10, GDI1, GDPD5, GFAP, GGPS1, GGT1, GGT7, GID8, GJD2, GLCE, GLRA2, GLRB, GLRX5, GLS, GMCL1, GMFB, GNAI1, GNAL, GNB4, GNG2, GNL1, GNS, GOLIM4, GOLPH3, GPATCH8, GPC5, GPC6, GPM6B, GPR12, GPR158, GPR34, GPR63, GPR75-ASB3, GPR82, GPR88, GPRASP1, GPRIN3, GPS2, GRAMD1B, GREB1, GREB1L, GRIA1, GRIA2, GRIA3, GRIK3, GRIN2D, GRINA, GRK4, GRK5, GRM1, GRM5, GRM7, GRM8, GRPR, GSG1, GSK3A, GSN, GSS, GTF2A1, GTF2IRD1, GTF2IRD2B, GTPBP1, GTPBP2, GUCY1B1, GUF1, GULP1, H1-0, H2AZ2, HABP4, HAGH, HAP1, HAPLN4, HAPSTR1, HARS2, HAT1, HAX1, HBP1, HCFC1, HCN1, HDAC3, HDAC9, HDDC2, HDHD2, HDHD3, HDHD5, HEATR5B, HECA, HERPUD2, HES4, HEXB, HHIP, HIF3A, HIGD1B, HINFP, HIP1, HIP1R, HIPK1, HIVEP1, HIVEP2, HLF, HMGB3, HMGCL, HMGCR, HMGN4, HMOX2, HNRNPA2B1, HNRNPA3, HNRNPU, HOOK2, HOOK3, HPCAL1, HPCAL4, HRH1, HRH2, HS3ST1, HS3ST4, HS3ST5, HSBP1, HSD17B12, HSD17B4, HSDL1, HSF2, HSPA13, HSPA4L, HSPH1, HTR2C, HTRA1, HYAL1, HYCC1, HYDIN, HYOU1, IDH1, IDH2, IDO1, IDS, IFI16, IFIT3, IFNAR1, IFT22, IFT38, IFTAP, IGFBP3, IGIP, IKBKE, IKZF5, IL13RA1, IL16, IL1R1, IL1RAPL2, IL27, IL34, IL6ST, IMP4, INPP5F, INSYN1, INTS8, IPCEF1, IPO5, IPO7, IQCJ-SCHIP1, IQCK, IRF2BP2, IRS2, ISCA1, ITCH, ITFG2, ITGA3, ITGA8, ITGA9, ITGAL, ITGB1, ITM2C, ITPR1, ITPR2, ITPRID2, IVNS1ABP, JADE1, JAG1, JAK1, JAM2, KANSL1L, KBTBD2, KCNA2, KCNB2, KCNC2, KCNH5, KCNH7, KCNIP2, KCNIP4, KCNJ3, KCNJ4, KCNJ9, KCNN3, KCNQ1, KCNQ5, KCNS2, KCNV2, KCTD12, KCTD16, KCTD6, KCTD7, KCTD8, KDM3A, KHDC1, KHDRBS2, KIAA0930, KIAA1191, KIDINS220, KIF13A, KIF1A, KIF21A, KIF26B, KIF3A, KIF5A, KIF5C, KIF9, KIT, KITLG, KLC1, KLF13, KLF9, KLHL2, KLHL32, KLHL7, KLHL9, KSR2, L1CAM, L2HGDH, L3MBTL3, L3MBTL4, LAMA1, LAMA3, LAMB1, LAMC3, LAMTOR3, LAP3, LAPTM4B, LARGE1, LARP4, LCP2, LDB2, LEAP2, LEMD3, LGI2, LGI3, LHFPL3, LIFR, LIG4, LIMA1, LIN7A, LIN7C, LINGO2, LIPE, LMAN1, LMBRD2, LMO4, LMO7, LNX1, LONRF1, LONRF2, LOX, LPCAT1, LPCAT3, LPGAT1, LPIN2, LRFN2, LRP12, LRRC2, LRRC23, LRRC4, LRRC4C, LRRC55, LRRC75A, LRRN3, LRRTM2, LRRTM3, LRRTM4, LRSAM1, LRTM1, LSM14B, LTO1, LYNX1, MACROH2A2, MAF, MAGEE1, MAK, MALRD1, MAML2, MAN2B1, MAP1LC3B, MAP3K1, MAP3K11, MAP3K12, MAP3K5, MAP7, MAP9, MAPK3, MAPK8, MAPK8IP1, MAPK8IP2, MAPT, MARCHF1, MARCHF3, MARCHF4, MARCHF6, MARK4, MARVELD3, MAST4, MAT2A, MAT2B, MAZ, MBIP, MBNL2, MCF2L, MCMDC2, MCOLN1, MDC1, MEAK7, MECR, MED11, MED28, METAP1, METTL16, MFN2, MFSD6, MGAT4C, MGRN1, MICU1, MICU3, MIER3, MIF4GD, MIMS2, MITF, MKX, MLLT3, MMAB, MMADHC, MMD2, MMGT1, MMP24, MMUT, MOB3A, MOB4, MORN4, MPPED2, MRPL16, MRPS16, MRPS30, MRTFB, MS4A13, MS4A5, MSL3, MT2A, MTCP1, MTFMT, MTMR6, MTUS2, MTX2, MUC6, MUSK, MUTYH, MXRA7, MYCBP2, MYO10, MYO1B, MYO1D, MYO3B, MYO6, MYO9B, MYSM1, N4BP2L1, NAALADL2, NAP1L1, NAP1L2, NAP1L4, NAT14, NAV1, NBEA, NBL1, NBPF12, NBPF19, NCALD, NCAM2, NCK2, NCKAP1, NCKAP5, NCKIPSD, NCOA4, NCS1, NDE1, NDNF, NDRG4, NDUFB9, NDUFC2-KCTD14, NDUFV1, NECAB2, NECAP2, NECTIN3, NEDD9, NEGR1, NEK5, NETO1, NEURL2, NFAT5, NFE2L1, NFE2L3, NFIA, NFIB, NFKBIB, NGF, NKAPL, NKPD1, NLGN2, NLN, NLRX1, NME5, NMRAL1, NMT2, NNAT, NNT, NOCT, NONO, NOS1, NOSIP, NPAS1, NPC1, NPNT, NPRL3, NPTN, NPY, NR1H3, NR3C1, NRF1, NRXN2, NRXN3, NSMF, NSUN6, NSUN7, NT5C3A, NT5DC1, NTF3, NTRK2, NUAK1, NUBP1, NUDCD3, NUDT21, NUFIP2, NUP210L, NUP35, NWD2, NXN, NXPH2, NYAP2, OBI1, OCA2, OCRL, OGDHL, OGFRL1, OGG1, OLFM1, OPHN1, OPRM1, OXLD1, P2RX7, P2RY14, PACRG, PACS1, PADI2, PAG1, PALLD, PALM2AKAP2, PAM, PAM16, PANK3, PAPOLA, PAPPA2, PAPSS2, PARP16, PARP6, PBX4, PCBP1, PCDH10, PCDH11X, PCDH17, PCDH7, PCDH8, PCDH9, PCGF5, PCLO, PCMTD2, PCNP, PCP4L1, PCSK5, PCSK7, PCYOX1, PDC, PDCD10, PDE11A, PDE1A, PDE4D, PDE5A, PDE6C, PDE8B, PDGFRA, PDGFRB, PDHA1, PDIA5, PDLIM5, PDP1, PDPR, PDSS2, PDXDC1, PDXK, PDZD4, PDZD8, PDZD9, PDZRN4, PELI3, PEX5, PEX5L, PEX6, PHF10, PHF20, PHF20L1, PHF3, PHLDB3, PHYHIP, PHYHIPL, PHYKPL, PI4K2A, PIANP, PIERCE2, PIGN, PIH1D1, PIK3C3, PIK3R3, PINLYP, PIP4K2B, PISD, PJA2, PKD2, PKP2, PKP4, PLAAT3, PLAGL1, PLCB1, PLCG2, PLEKHA1, PLEKHB2, PLET1, PLPP4, PLPPR1, PLPPR4, PLRG1, PLS1, PLS3, PLXDC2, PLXNA4, PMEPA1, PMP22, PNKP, PNMA1, PNMA2, PNRC2, POLE2, POU3F3, POU6F2, PPARGC1A, PPFIA2, PPIL3, PPM1A, PPM1F, PPM1K, PPP1R12C, PPP1R13B, PPP1R15B, PPP1R16B, PPP1R21, PPP1R35, PPP1R3E, PPP2R1A, PPP2R3A, PPP5C, PRELID2, PREPL, PREX2, PRICKLE2, PRKACB, PRKAG2, PRKCA, PRKCB, PRKD1, PRKD3, PRKG2, PRLHR, PRMT9, PRNP, PRPF19, PRPS1, PRRC2B, PSG4, PSMD5, PSPC1, PTCH2, PTK7, PTPA, PTPN7, PTPRD, PTPRK, PTPRM, PTPRN, PUM2, PURG, QPCTL, RAB11A, RAB11B, RAB11FIP2, RAB31, RAB3GAP2, RAB6A, RAB6B, RABEPK, RAD21, RAD9A, RAI14, RALYL, RANBP6, RAP2A, RAPGEF2, RAPGEF5, RAPH1, RASD2, RASGEF1A, RASSF1, RAVER1, RB1CC1, RBKS, RBL1, RBM12B, RBMS1, RCAN2, RCHY1, RCN2, RCN3, RCSD1, RDH11, RDH13, RECK, RELN, RESF1, RETREG2, RFX2, RFX4, RGPD8, RGS4, RGS6, RGS7BP, RGS8, RHOB, RHOJ, RICTOR, RILPL2, RIMS3, RIN2, RIPOR2, RMND1, RMND5A, RNASE10, RND1, RND3, RNF11, RNF111, RNF141, RNF146, RNF180, RNF187, RNF34, RNF44, RNF6, RNGTT, RNH1, ROBO1, ROBO2, ROCK2, RORA, RPE, RPP14, RPS10-NUDT3, RPS6KL1, RSPH3, RUFY1, RUSC1, RUVBL1, RXFP1, RXFP2, RYBP, RYK, RYR3, S100A10, S100B, SALL2, SAMD3, SAMD4A, SASH1, SCAI, SCAMP1, SCARB2, SCMH1, SCML4, SCN1A, SCN1B, SCN2B, SCN7A, SCN9A, SCNM1, SCOC, SCUBE2, SCUBE3, SDC3, SDCBP, SDCCAG8, SDHC, SDK1, SDK2, SEC14L2, SECISBP2, SELENOO, SELENOT, SEMA3C, SEMA4A, SEMA5B, SEMA6A, SEMA6D, SEMA7A, SEPTIN1, SEPTIN3, SEPTIN7, SERHL2, SERINC1, SERINC3, SERPINE2, SERPINI1, SERTM1, SETD5, SETD7, SEZ6L, SF3A2, SFPQ, SFR1, SFRP1, SFXN2, SFXN4, SGCD, SGCZ, SGTB, SH3D19, SH3KBP1, SH3RF1, SHANK2, SHC2, SHC3, SHISA6, SHROOM3, SIGIRR, SIL1, SIPA1L2, SIPA1L3, SIRAL2, SIRT2, SIRT3, SIRT4, SLAIN1, SLC12A5, SLC16A1, SLC16A13, SLC16A4, SLC16A9, SLC1A2, SLC20A1, SLC22A23, SLC24A2, SLC25A43, SLC26A5, SLC29A1, SLC2A13, SLC30A1, SLC35D4, SLC35F1, SLC35F2, SLC38A1, SLC38A2, SLC39A11, SLC44A5, SLC46A3, SLC4A3, SLC6A1, SLC6A15, SLC6A17, SLC7A3, SLC7A5, SLC7A6, SLC7A6OS, SLC8B1, SLCO2B1, SLFNL1, SLIT1, SLIT3, SLITRK1, SLITRK4, SLITRK5, SLK, SMAGP, SMAP2, SMC1B, SMC2, SMG6, SMG7, SMIM10L2A, SMIM10L2B, SMIM13, SNAI3, SNAP29, SNAP47, SNN, SNPH, SNRK, SNTG1, SNX13, SNX32, SNX7, SOCS5, SORBS1, SORBS2, SORT1, SOX1, SOX4, SP9, SPAG9, SPATA21, SPATA3, SPATA6, SPATC1, SPC24, SPCS3, SPDYA, SPDYE1, SPDYE16, SPDYE3, SPDYE5, SPDYE6, SPESP1, SPG11, SPHK2, SPNS1, SPOCK2, SPOCK3, SPOPL, SPRED1, SPRED2, SPRN, SPRY1, SPRY4, SPRYD3, SPTBN4, SRCIN1, SREK1, SRGAP1, SRGAP2, SRRM2, SRRM3, SRSF10, SRSF4, SSBP2, SSH2, SSR3, ST3GAL2, ST6GAL1, ST6GALNAC5, ST6GALNAC6, STAB2, STAC, STAC3, STARD3, STARD4, STARD7, STAT3, STK32B, STMN3, STRN4, STS, STT3B, STX1B, STX6, STX8, STXBP1, SUGT1, SULF2, SULT1A1, SULT4A1, SUMF2, SUOX, SUSD5, SV2C, SYN1, SYN3, SYNDIG1, SYNGR1, SYNGR3, SYNM, SYT11, SYT13, SYT17, SYT4, SYT5, TAC4, TAF10, TAF13, TAMM41, TAOK2, TARBP1, TASOR, TBC1D10B, TBC1D19, TBC1D4, TBL1XR1, TBPL2, TCF12, TCF7, TCIM, TDG, TENM2, TENM3, TESK2, TET3, TFR2, TGFBR1, TGOLN2, THRA, THRB, THSD4, THSD7B, THY1, TIGD7, TIMP3, TIPE3, TLE5, TLE6, TLL1, TLNRD1, TMEFF2, TMEM106B, TMEM138, TMEM151A, TMEM158, TMEM165, TMEM167A, TMEM170B, TMEM178A, TMEM179B, TMEM192, TMEM201, TMEM223, TMEM237, TMEM243, TMEM250, TMEM26, TMEM272, TMEM39A, TMEM43, TMEM47, TMEM50B, TMEM52B, TMEM65, TMEM87B, TMF1, TMOD1, TMOD3, TMT1A, TMTC1, TMX4, TNKS, TOGARAM1, TOLLIP, TOM1L1, TOM1L2, TOMM20, TOP6BL, TOR1AIP1, TOX3, TP53I11, TP53INP2, TPPP, TPRG1L, TPST1, TRA2A, TRANK1, TRAPPC8, TRERF1, TRIB2, TRIM16, TRIM23, TRIM32, TRMT10B, TRNAU1AP, TRPC3, TRPC5, TRPC5OS, TRPM3, TRUB1, TSC22D1, TSHZ1, TSHZ2, TSNAXIP1, TSPAN3, TSTD2, TTC1, TTC39B, TTC9, TTN, TUG1, TXLNB, TYW1, TYW1B, U2AF2, UBA5, UBE2D1, UBE2E3, UBE2M, UBE2QL1, UBFD1, UBL3, UBLCP1, UBXN2A, UBXN6, UCHL5, UFM1, UGDH, UGGT2, UNC13C, UNC5D, UPF1, UPF3B, UPP2, UQCC2, UQCRHL, URGCP, USP22, USP39, USP4, USP51, USP7, UST, UTP14C, VAV1, VCP, VCPIP1, VEGFA, VGF, VMA21, VOPP1, VPS13C, VPS51, VRK1, VSIG10, VSTM2A, VWC2, VWF, WASF3, WBP11, WBP2, WDR82, WIPF3, WNT7B, WRNIP1, WSB2, WSCD1, WWC1, WWP1, XPOT, XYLB, XYLT1, YPEL3, YTHDC2, ZBED11, ZBED3, ZBED5, ZBTB18, ZBTB21, ZBTB32, ZBTB33, ZBTB34, ZBTB41, ZBTB44, ZC3H11A, ZC3H6, ZDHHC17, ZDHHC19, ZDHHC21, ZEB1, ZEB2, ZER1, ZFAND5, ZFHX2, ZFP64, ZFP90, ZFR2, ZFTA, ZHX2, ZMAT3, ZMYND19, ZMYND8, ZNF133, ZNF224, ZNF280D, ZNF30, ZNF302, ZNF324, ZNF333, ZNF335, ZNF346, ZNF365, ZNF385A, ZNF385D, ZNF425, ZNF44, ZNF451, ZNF490, ZNF552, ZNF559-ZNF177, ZNF562, ZNF565, ZNF585B, ZNF608, ZNF611, ZNF682, ZNF7, ZNF711, ZNF749, ZNF766, ZNF770, ZNF786, ZNF790, ZNF804B, ZNF814, ZNF821, ZNF823, ZNF831, ZNF850, ZNF92, ZNRF3, ZP3, ZSCAN23, ZSWIM3, ZSWIM5, ZYG11B

Column: 41467_2020_18752_MOESM4_ESM.xlsx-S7-Source_Data_Table_7_Curated_list_of_epilepsy-associated_genes_based_on_genetics_studies_in_human_patients_and_mouse_models
Genes (44): ARX, AUTS2, CAMTA1, CCDC88A, CNN3, CNTNAP2, DCX, DLX1, DLX5, DLX6, ERBB4, FMN2, GNAO1, GOLIM4, HSF1, IL1RAPL1, KCND2, KCNMA1, LGI1, NLGN1, NPY, NRG1, NRG3, PCSK1, PLCB1, PNKP, PRRT2, PVALB, RELN, RHEB, SCN1A, SCN2A, SNAP25, SNX14, ST3GAL3, SV2A, SV2C, SYNGAP1, TBC1D24, TSC1, TSC2, UBE3A, VRK2, WWOX

Column: 41467_2020_18752_MOESM4_ESM.xlsx-S8-Source_Data_Table_8_List_of_epilepsy-associated_genes_from_GWAS_study_Ref_28_and_GWAS_hit_genes_in_distinct_neuronal_subtypes_in_the_present_study
Genes (20): ATXN1, BCL11A, BRD7, FANCL, GABRA2, GJA1, GRIK1, HEATR3, KCNAB1, KCNN2, MISO1, PCDH7, PNPO, SCN1A, SCN2A, SCN3A, STAT4, STX1B, TTC21B, ZEB2

Column: 41467_2020_18752_MOESM4_ESM.xlsx-S9-Source_Data_Table_9_List_of_enriched_epilepsy-associated_genes_in_neuronal_subtypes_from_curated_gene_list
Genes (57): ALG13, ARX, AUTS2, CACNA1A, CAMTA1, CCDC88A, CHD2, CNN3, CNTNAP2, DCX, DLX1, DLX5, DLX6, ERBB4, FLNA, FMN2, GABRA1, GABRB3, GNAO1, GOLIM4, GRIN1, GRIN2B, HNRNPH1, HNRNPU, HSF1, IL1RAPL1, IQSEC2, KCND2, KCNMA1, LGI1, MTOR, NEDD4L, NLGN1, NPY, NRG1, NRG3, PCSK1, PLCB1, PNKP, PRRT2, PVALB, RELN, RHEB, SCN1A, SCN2A, SNAP25, SNX14, ST3GAL3, SV2A, SV2C, SYNGAP1, TBC1D24, TSC1, TSC2, UBE3A, VRK2, WWOX
